Source: Rummagene, which extracts columns of genes from supplementary tables. Genes are given as human symbols even where the study used another organism, and not in the table's order.

Genes (7): THBS1, AKT3, CCND1, PRKCA, PNO1, RAC1, MYC
Column: 41419_2021_3532_MOESM7_ESM.docx-0-Gene_symbol
Caption: Table S3

Paper: PMC7933405
